Paper: PMC2846915
Gene lists read by software from the paper's tables and supplementary files (Rummagene). Names were converted to human gene symbols, whatever the organism studied; row order is not kept.

Column: 1471-2164-11-154.nxml--Alias
Caption: Table **1**  EST match to genes in the Atlantic salmon MHC IA and IB regionsRNF1KE3SAC2CREBL1XBZCENP-ALPAAT-gammaPNKBCSC-1
Genes (6): ATF6B, CENPA, RING1, RPS18, TNXB, VWA5A
